Paper: PMC3280610
Gene lists read by software from the paper's tables and supplementary files (Rummagene). Names were converted to human gene symbols, whatever the organism studied; row order is not kept.

Column: v1.xml-Table_1-Gene
Genes (9): DDC MAOA ARRB2 AR PNMT DRD4 TPH2 BDNF DRD5
